Paper: PMC9508164
Gene lists read by software from the paper's tables and supplementary files (Rummagene). Names were converted to human gene symbols, whatever the organism studied; row order is not kept.

Column: 41531_2022_355_MOESM4_ESM.csv--overlapping_genes
Caption: in female parietal cortex by Parkinson’s disease (minimum smoothed FDR < 0.05) (Additional files **3**)  Male DMRs
Genes (140): ACSL1, ADAMTSL2, ADARB2, AGAP1, AMZ1, ARHGAP40, ARHGEF7, ARID1B, ATG4D, ATP2C2, BCAR1, CAB39L, CABIN1, CACNA1H, CLDN4, CNDP1, CNKSR3, COL22A1, CORO2B, CPS1, CTBP2, CYB561, DENND1C, DIP2C, DISP3, DLGAP2, EFS, EHD1, ELAVL4, EOMES, F10, F5, FAM120B, FAM13A, FAM178B, FBLN5, FBRSL1, FGF1, FIP1L1, FLI1, FOXK1, FSCN2, GALNT15, GFAP, GFPT2, GNG7, GNMT, GPR132, HAAO, HAPLN3, HHEX, HIF3A, HLA-DOA, HSF4, IL17REL, INPP5A, ITPK1, JCAD, KATNIP, KCNQ2, KIAA0040, LACTBL1, LARGE1, LINGO3, LMF1, LMTK1, LRRC34, LSP1, LTBP4, MACROD1, MBNL2, MEF2C, METAP1D, MT1F, MYOM3, MYT1L, NDUFA10, NFIX, NHSL1, NKX6-2, NOTCH1, NR4A2, NTM, NTNG1, NTSR1, OSGIN1, OSTM1, PCCA, PCDH1, PCSK9, PDGFB, PFKL, PHF11, PLEC, PLEKHA4, PLEKHA6, PLXNB1, PLXNB3, PLXNC1, PMFBP1, PRDM16, PTPRN2, RASSF4, RBFOX1, RCN1, RESP18, RHBDF1, RHCG, RIMBP2, RLBP1, S100A16, SERPINB6, SGK2, SH3BGR, SHANK2, SLC1A3, SLC38A7, SLC5A11, SMARCD2, SMOC1, SOD3, SORCS2, STX2, SVIL, SYCN, TAMALIN, TBC1D16, THBD, TMEM144, TNK2, TRAF5, TRAK1, TRIM72, TRPM1, TRPV4, USH1C, XRCC3, ZMIZ1, ZNF681, ZNF696

Column: 41531_2022_355_MOESM5_ESM.csv--overlapping_genes
Caption: genomic region testing, we identified 258 significant differentially methylated regions (DMRs) in males and 21**4**  Female DMRs
Genes (104): ABLIM2, ABR, ACY3, ADAMTS2, ADARB2, ADCY2, AMOTL2, BANP, BOLL, BTG1, C1QTNF1, CACNA2D4, CCDC152, CLK3, COL6A3, COX19, CRH, CYP27C1, DNAH5, DPP6, EIF4E1B, ELFN1, EXTL3, FAM107A, FHIT, FOXK1, FOXK2, GALNT15, GALNT18, GALNT2, GALNT9, GFPT2, GFRA2, GPR179, GSE1, HDAC4, HPCAL1, IGF1, IGSF3, INPP5D, IQANK1, JAKMIP3, KIAA0040, KLF13, KRT34, L3MBTL1, LRP5, LTBR, MCIDAS, MOB2, NR2E1, NUP93, PCNT, PDE4DIP, PEBP4, PFKP, PLCH2, PLEKHA6, PRKCZ, PRSS57, PTCH1, PTPRN2, PYGO2, QTGAL, RCN1, RGS12, RGS14, RPTOR, S1PR4, SBSN, SCD5, SGCG, SH2D6, SHANK2, SIPA1L3, SIRAL2, SLC17A6, SLC4A2, SLC6A12, SLU7, SNX20, SNX9, SORBS2, SOX1, SP7, SPMAP2, SPNS3, TAFA2, TBCA, TBX15, TGFBR3L, TP73, TPO, TREML2, TRIM26, TRIM72, TSC2, UPK1A, USP43, VAX2, ZC3H3, ZDHHC14, ZIC1, ZNF608
